Paper: PMC9656831
Gene lists read by software from the paper's tables and supplementary files (Rummagene). Names were converted to human gene symbols, whatever the organism studied; row order is not kept.

Column: animals-12-02901.nxml--Gene
Caption: using the Primer3 software [21], and primer sequences and accession numbers are presented in **Table 1**  Primers for the analysis of mRNA levels using quantitative real-time PCRASBTBSEPCYP7A1CYP8B1FGF19FGFR4FXRI-BABPSHPOSTαOSTββKlothoGAPDHβ-actinβ2-m
Genes (10): FABP6, FGFR4, NR0B2, CYP8B1, FGF19, ABCB11, GAPDH, SLC10A2, CYP7A1, NR1H4
